Paper: PMC11641798
Source: Rummagene, which extracts columns of genes from supplementary tables. Genes are given as human symbols even where the study used another organism, and not in the table's order.

Column: ijms-25-12541.nxml-Table_9-Gene
Genes (5): NCOA4 GAPDH SLC7A11 GPX4 FTH1
